Paper: PMC7092451
Gene lists read by software from the paper's tables and supplementary files (Rummagene). Names were converted to human gene symbols, whatever the organism studied; row order is not kept.

Column: 12885_2020_6717_MOESM1_ESM.xlsx-Table_S9-Unnamed_7
Caption: and C8 without enteritis in Shenzhen People’s Hospital (Shenzhen, China), between August and October 20**1**  Additional file 1: Table S1. Clinical characteristics of the study population. Table S2. The primers of miRNAs validated by qRT-PCR. Table S3. Annotation of sRNAs sequences. Table S4. All Expressed known miRNA. Table S5. All novel or predicted candidate miRNAs (PC miRNAs) in this study. Table S6. Differentially expressed known miRNAs between the CT and CN libraries. Table S7. Differentially expressed novel miRNAs between the CT and CN libraries. Table S8. Differentially expressed miRNAs between the early-stage I-II (CT-E) and advanced-stage III-IV (CT-A) libraries. Table S9. All targets of known miRNAs. Table S10. All targets of novel miRNAs. Table S11. Potential target genes of DEmiRNAs
Genes (2247): SKIDA1 MLXIP FARP1 CYB561 PRKRIP1 NPFFR1 SLC14A2 LPCAT3 RAB11FIP1 MNT USP33 DSTYK TALDO1 ABO PPIL6 HNF4A IFT38 ZNF200 MAP3K14 ARIH1 SKAP1 ASB11 IBA57 HMG20B EID2B NOP53 POU5F2 ARPC2 NPIPB11 SPG11 PDSS2 OCIAD2 PRKD1 RNF215 ELFN1 ARL17A MGAT5 SULT1C2 TMC5 WDFY1 CBLB ZHX1 PKD1L2 SOCS7 MIPOL1 LDHA HASPIN SLC44A3 GMEB1 SYTL1 CCDC66 APP PHF12 DISP2 PRRT3 EFNA5 PIGR FBXL18 USP8 PARK7 SRRM1 ZNF724 MARVELD3 SCP2 PRICKLE2 HIF1AN ATP6V1A KCTD18 SCGB2B2 RAB3IP EPB41L2 CHEK1 ITGA3 CACNA1C IL40 RASGRP3 PIAS1 TRAM2 IRAK3 PAPOLA PLEKHG4B RPGR PCNX4 CEP295 GMDS NFIA ZNF154 PDRG1 ZNF468 MAGT1 MCU RHOB AUTS2 C9orf85 SPTBN1 SLC26A4 RAB4A METTL21A ZKSCAN1 CMBL MPHOSPH8 PLAC8 EVI5L SIK3 TRAPPC14 PDPR GOLGA8N POGLUT3 SREK1 ZNF91 GALR1 PCLAF PSMA2 HDHD2 EGFL8 ADGRV1 LLGL2 TIMM17A SEPTIN14 PURB SLC9A8 NDUFB2 KANK2 SEC23A NUP43 MDM2 MTO1 FKBP9 LRP4 SNUPN SH2B3 NAGK CCDC149 PPP3CC SMG1 ATM NBPF19 CLK2 PEX13 SOX12 CLN3 KRIT1 PLEKHA2 POGZ MPRIP ZEB2 GPR65 PALM LIMCH1 TOX3 AKAP12 MEMO1 MYL6B ANKEF1 RPL7L1 GALNT16 CDR2 MYEF2 MGAT4A SLC48A1 TXNDC11 PFKFB3 RTL10 RSBN1L DIPK1A BAZ1B XYLT1 RIOK3 ERCC4 KIF1B WASHC4 COL4A2 SDK1 CFDP1 NARF DNAJC18 RNF115 EIF4G1 FHDC1 ZNF337 DAPP1 MSMO1 LRRC8B MZT2A SMAP2 PPP2R2C RHBDD1 CA12 MVP EYS FILIP1L ACSL6 LAMP3 SYNJ2 UBE4A PEX14 KANTR PPM1F FMNL1 ADGRA3 ERLIN2 NUDT3 CLNS1A GALM IL6ST SMARCC2 KIF20B PIKFYVE ZNF862 SLC28A2 CCDC69 SNRNP35 CTNNA3 KPNA6 SMS NHS KAT6A ZNF114 C3orf85 ALDH6A1 IRAG1 RPL8 IFT172 ENTPD5 ELMOD3 RGS11 MDM4 FUT2 ZNF891 ACTG1 PHAX ZNF385D GABARAPL2 MYO1E AKT3 KLHL8 IL23R PCCA COL6A2 KAT6B ZBTB25 GPRC5D ITGA8 PPP3CB BLTP2 S1PR3 FCAR COPS6 ATP2A2 EIF4G3 SOS1 ZNF623 ZNF133 UBXN1 PXDN DENND4A TMEM117 SRGAP3 SFPQ SIRT2 CNR2 RAC1 MALL SENP5 SLC52A3 KIAA1958 LYRM2 FAF1 EIF4B FUS LHFPL3 LRP10 DCAF13 FAHD2B NUTF2 FEM1A ARHGAP24 NEK10 ARFGEF3 PSMD3 PPP3R1 TYW2 ELMO1 CD82 ZNF620 ZNF780B MCM3AP MRPS25 NCOA3 RBM43 ADAM10 RBBP5 MCTS1 POU6F1 ATP2A3 RNPC3 ARIH2 RILPL1 ZNF407 LRRC58 CHD3 CDK2AP1 EPC1 DGLUCY CHD8 URGCP LARP4B ATP2B4 ASH2L CIITA RIPOR2 KLHL5 CYP4V2 SLC26A11 CD84 PRNP STK4 CNOT1 GMPS IGF2BP2 KCNK3 ST3GAL1 RSKR ERN2 QTMAN KLHL6 PHKG1 IL13RA1 AP2A2 CCDC142 PTPN9 PGAP1 PRELP GATAD1 ATP7A QPCTL SNRPA1 RBM4 TANC1 SRCAP NFE2L2 PSMA7 MTMR9 CHTOP MR1 TMEM154 RLIG1 PLEKHD1 GCOM1 LGALS4 DIPK2B PARP9 PARVA LETM2 NF1 SEMA4F SRPK2 AGAP3 IL1R1 E2F3 SLITRK5 NCKAP1 RPS6KA5 POLR2J3 RAP1A RSPH3 PRPF8 PRICKLE1 GNPNAT1 COTL1 TSNARE1 SORBS1 SLC44A4 A4GALT SRGAP2C KANSL1L NFAT5 SPINT2 NECAP2 BORCS7 TRAF3IP3 PTDSS1 RNF114 TRIP10 ZKSCAN5 DHX57 TOR3A SLC30A6 NDUFV3 LRRC27 SCX SH3GLB1 ZNF483 PRKAR2A TRAF3IP2 KLRD1 PTRH1 ZNF26 ZNF677 PIGA ARAP3 CSNK1A1 CORO7 TRAPPC2 NEMP1 SGK3 DDX17 PTGR1 FBXL7 NBEAL1 XPO1 CLPX PRKCA ACER1 SUMF1 GP2 ARRB1 DYNC1LI1 SNIP1 AAMDC SLC16A10 ALG10 C7 ARMC10 ARHGEF26 BTBD2 KCNQ5 EPB41 ADNP ANAPC16 VWA5B1 ISY1-RAB43 NFIX APOOL RGMA TNRC6A AIFM2 DFFA METTL14 SYNPO2 PDZD7 SNF8 SERINC3 RNF43 FMN1 FER1L6 MIEF2 ZDHHC20 SLC39A3 C17orf75 ITSN2 CARNMT1 LRPPRC MKI67 SLC35G2 TPM1 SLC7A11 AFG2A TLCD2 KIRREL1 GDAP2 RBM25 SYT5 ZNF829 LPP OLAH ADD3 SGPP2 EMP2 DNAJC24 RLIM PDLIM2 HMGN2 SAMD5 LRRFIP1 IPO9 MAP3K12 ZNF70 PCDH11Y EFHC1 IYD TSNAX DNAJC5 PGK1 GINM1 ENPP3 SPN ZNF737 WBP1L WDR45 GPRC5C PLEKHM1 C1orf21 RGPD6 KIF11 ZBTB7A CERS5 SOS2 CYP2B6 IREB2 SLC16A12 TRIOBP FLNC DHRS7B ADTRP MSRB3 UBASH3B TRAPPC6B YTHDC1 SPATS2L LRRD1 ZNF761 XKR6 AFF3 MINDY2 AKT1S1 DNAJC7 BMPR2 ZNF556 BID RNF113B DAPK2 CKB CYP51A1 LRRC2 BRCA1 GOLM2 EPHB2 RGPD5 MOAP1 CASP10 MBNL1 SLC8A1 EIF2D NAA50 FERMT2 RNF152 KLHL36 ATP8B1 NDUFB6 PLA2G4C ATG10 PRDM15 H6PD ETFDH EAF1 DDX19A ZC2HC1A NXN BEND2 SPATA13 NKAP CTNND1 ICE2 RNF10 PLEKHG1 RNF138 PICALM CDC14B FGF10 CLCN3 FHL2 FGF22 ZC3H7A PDE8A POC1B PBX1 APPL2 THOC7 SIK2 CEP68 EFEMP1 NOTCH3 UBE2D3 POLR2F FAM3D TRIP11 RNF170 KIAA0319L ANXA3 CSRNP3 MDN1 PDZD11 TGFB1I1 PFKM TCAF1 EIF3I NOCT SLC35B4 MYH3 KLHL24 LIN52 C12orf57 GTPBP8 FAM86B2 PPM1L ZNF350 MEIS2 KLK11 RORA TOP1MT ACAD10 ANKRD12 SIPA1L1 CCDC8 SNX27 ZNF778 POC1B-GALNT4 KCNG1 NOTCH4 ZNF320 ZNF136 DERA MACROD2 RPP14 NUBP2 IL6R SDCBP2 MSL1 ZC3H13 MORC3 ISLR UTP6 WNT2B GSN ZNF395 ANKH HELB CCNT2 HSPA14 SPIDR ZNF100 MAN2B2 PROCR ADAM19 UBE2D2 MPST LRPAP1 LRMDA ZNF714 PNISR DPH6 TNFSF10 PAIP2 RABL3 AIRIM MEGF8 PPP2R5E L3MBTL1 GEMIN6 REL WBP2NL CENPI B3GNT2 SEMA3B NALF1 RUFY3 IFIT3 AMY2B GPR82 ZNG1A HAUS2 SDCCAG8 ZNF708 RFX3 FXN WDR7 ABL2 SLC35F5 RWDD1 GPNMB TSHZ2 DENND4C NSUN3 CCNDBP1 SLC15A1 CCR4 SEMA6D EIF3L LEP SPNS1 FAM171A1 DRC2 ADAM17 BCAP29 EIF3A SH3BGRL3 MAP2K4 VIPAS39 NFKBIB ANKRD10 PHF3 STON1-GTF2A1L COL6A3 ATXN2 SH3KBP1 ZNF208 FOSL2 ZNF250 SESTD1 EMC10 QKI GTF2H1 ZSWIM1 LPAR3 VRK3 PARP8 ATP10B CNDP2 HSPA4L BRI3BP NUBPL GPRC5A PLEKHA1 NCF4 MOB3B AHCTF1 ZNF519 NBPF14 HSP90AA1 TKT NLN PTPN18 AKIRIN2 TRABD2A GUCY2C CWC25 STARD8 RERE GNAI3 RBSN RHBDF2 CBFA2T2 SYK VMP1 FBXO42 ADGRD2 TCEA1 RBM23 GNL3L TRIM72 EZH1 BNIP3 AFDN TAF8 HCLS1 MFN1 PPIA C2orf68 ARHGAP21 AASS NFASC KRAS TENT4A DDI2 TARS2 IKZF3 CFAP68 FILIP1 CRMP1 BCL2L14 STAT3 PIK3C2A SLC4A1 DHDDS NCOR2 TAX1BP1 GSDMB MAGI1 HRH1 HOOK1 MARCHF6 PDS5A GNAS EGLN3 RNASEH2A EXOG PHLDB1 ACAD11 SLC2A13 FLVCR1 ARMC8 TSGA10 CCDC85C RALY RNF125 L2HGDH BMPR1A SLC35E3 OGDH ODF2 ASCC1 CSNK1E MRPS17 SEMA3E KCTD19 DDX54 GRM6 TVP23B HINFP ZNF500 TBC1D10B PDCD4 GTF2H3 ABHD18 PRR5 DOCK9 RBM47 OXA1L ITM2B CNPPD1 UBN2 RPAP1 SLC16A5 SPCS1 RGS6 SLC25A36 NEK1 MACC1 DSG3 SHISA9 BCL7C AKTIP ALDH5A1 GPR39 TMCO6 RNF157 ZNF665 CYTH1 ZFAND1 SCAMP2 DAB2IP CEACAM5 STK10 ZNF461 FAM193A OPTN CEP290 BCL2 ZNF207 SMYD4 PLCE1 EEA1 ZNF557 CDCP1 CPS1 OTUB1 MBNL2 DSTN MAP4K4 KANSL1 HNRNPU ROR1 NHLRC3 ARSL TMEM41B SVIL WDR88 IRS2 ZNF160 BAZ2B LAT2 KIAA1328 NPIPB4 GTF2IRD2 GNE RABEPK PTBP3 ZMYND8 DDX25 METTL2B TUBD1 LTBR ZKSCAN3 ZNF664 FBLIM1 SSR2 EEIG1 SEC22A SOCS2 ABCC4 TTC3 ARMC9 TINCR KATNAL2 ZC3H8 ZNF268 RBPMS EIF4E SCAMP5 MAML3 SLC30A4 LSM11 ZNF432 TMEM116 PSTK ESYT1 WDR17 CHADL USP9X SNED1 SNRNP200 PCCB CAND1 ICAM1 MKLN1 DCAF10 CLEC4M CHFR RAB3B UBR4 C19orf47 NPIPB5 ABRAXAS2 TUBGCP4 RANBP2 KNTC1 PRKAA1 DBF4B SFTPB MS4A7 WWP1 GK5 AP1M1 RABL2A KNSTRN MAU2 LARGE1 APOL3 CYB5D2 ABL1 FCGR2A STK3 RTKN2 ZNF611 TPM4 MC2R ANAPC7 CLTA PIWIL1 CBFB IFI6 CAPZA2 KLKB1 PTEN A1BG MBTD1 CTDSPL2 CFAP251 ASXL1 GNB5 NPIPB3 SERPINB6 ENSA FAM20A ELN ZNF844 SH3D19 ACOT8 TMBIM1 TCFL5 ACSS2 MED6 COX8A ABCA10 ZNF843 PIK3C3 EZR ASPH TBL1XR1 MYH7B XPOT USP54 ZNF773 ABCD4 DIXDC1 ZDHHC5 RELL1 HACD3 GTF2H2C MRTO4 ICAM4 VDR E2F6 NCK2 TRIM7 STMP1 ARID3A IQCC ERC1 RNF168 GSTM3 BROX SH3RF3 LYRM7 TAOK1 TUT4 DMC1 SPARC UBA1 RBBP4 CHL1 FTH1 POMZP3 PCDH11X OTUB2 TRIM8 GCNT2 NPHP1 GABPB2 RNF38 CALM3 BACE2 ZFAND3 BRAF PSPH FAM178B WDR31 SIMC1 MYBBP1A MTERF1 SSNA1 CD44 OXR1 JMJD1C PIK3C2B UBE3C RPS7 MAMLD1 ZNF430 STX7 SFMBT2 SSTR2 RBM8A EIF2AK2 XDH SLC4A5 HES2 FBXL22 NFATC2IP RAB3GAP2 CXCR2 ACTN1 MLXIPL POLN EIF3F TRMT10B CLSPN NSUN7 GTF2IRD1 DKC1 AP3S2 METTL2A SMARCE1 PTMA WDR1 SEPSECS ROBO1 SLC68A1 ZNF124 LHFPL6 CCDC50 PCF11 VEGFB DTWD1 ZNF445 SPTLC3 GOLGA2 NMT2 WSB1 FAAP24 SH3PXD2A SMAD5 VPS37B BCL9L TTYH1 ZBTB35 STRN3 MLX UPF3B AGO1 TMEM170A ZMYM1 ORC6 ACBD6 TSC22D2 CHST12 PDPK1 FBXO43 HSD11B2 OR7C1 PHKB DNM2 SLC60A2 SPPL3 SHISA6 HDAC6 SERINC5 ACIN1 CX3CL1 ANKFY1 PIK3R5 SRGAP1 RSRP1 ANGEL1 TLN1 MYCBPAP MTCL3 SPA17 FBXW2 SCNN1A GPX3 DCPH1 ZZEF1 ARID5B ZNF283 CHN2 HOMER2 MED17 GBF1 ATG2A RASL10B VEZT KCNK6 DBT KHDC4 EHD3 COX5A BEND7 SPOP EIF1 TIPE3 AKR1A1 RIC1 BCL7B DPP4 EEPD1 PLCXD1 HERC2 BTAF1 YME1L1 FGFRL1 SFTPC CDK19 C6orf62 MCF2L2 NSFL1C LANCL3 NKTR EFR3A USP4 FRMD5 MAP3K3 CDK9 SPPL2A C6orf89 CEP85 STEAP4 AK1 TMPRSS7 UBE2G2 SMARCA5 IVD PDE4C ACER3 CLINT1 PCSK9 CLEC16A NUDC HINT3 JRK IQANK1 ZNF562 MX2 OSBP CYP27A1 OR3A2 WRNIP1 ARHGEF12 GLG1 SLC22A31 ABI2 PHC3 TRRAP MAP3K4 BST1 DNAJB13 PLEKHA5 ACP6 SULT1C4 PHF11 CDK10 SMAD2 PHKG2 SDHD SPSB1 ZC3HAV1 TGFBR3 FLRT2 CTRC C1RL MICAL3 ZNF121 LSAMP CEBPD TTC7B ABHD17C AACS LMTK2 APEX2 GAL3ST2 FBXO16 EPS8 LYZ MTCH2 SNORC STYK1 ALPK1 OR52A1 PNPT1 LMNA CCDC88B TBC1D17 CSDE1 DNPEP GTF2I POU5F1B PDE4DIP RDH13 LAMP1 PPIB PTPRC SATB2 ZNF117 CRYZL1 GAS7 EPM2A TMC7 APPBP2 CLK3 KCTD20 NAPRT RASGEF1B MTPAP ZNF639 STARD13 MYLK ZCCHC8 ATP5PD MACF1 DAAM1 RAD51B USP53 ZNRF3 TCF7 ITPRIPL2 FKRP TMEM163 CNDP1 LMNB1 FGFR2 C8orf44-SGK3 PMM2 RNH1 WAC ZNF426 DNM1L NFKB2 RPAIN NR2C1 GOLIM4 TAF1L KIF1C NKRF RBFOX1 RAPH1 GTF2H2 MAP3K9 ARHGAP44 RAD50 TMEM192 PRSS27 TRIM22 PABPC1L CEP112 SBF2 DLG2 MYOF FAM110D ITPR2 PRSS23 ARFGAP2 PTCD1 TBCA SIGLEC11 SLC39A13 PARD6B NR1I3 PGM2L1 ACBD4 CD6 OR1I1 MAGI2 SLFN5 TMEM245 DHX38 ARID2 GTF3C4 NUP93 ACAD9 SEMA6B TACR2 CSNK2A1 AAK1 FBRSL1 OAZ1 SV2A GAN AS3MT IBTK CCBE1 GMCL1 HERC4 ATP8B2 POMGNT1 NMNAT1 MCL1 UBE3A FIGNL1 DPP9 UTP11 NPIPB12 GNS CSAD INTS4 PRDX3 YPEL1 GPCPD1 LAX1 SPINK9 CYBC1 PPP2CA DENND10 DRAM1 RAP1B ZNF701 TBCCD1 DNAJC13 OCLN RRP1 SUCLA2 TFDP2 SHROOM4 VCP GID4 POLR2D CASC3 TTL CCNYL1 DGKH COLEC12 CPT2 CENPP ATP5F1A MARCHF7 EXPH5 CASP6 ENTREP1 FOXP1 TRPV1 ANKRD9 GGT5 CAMK1D SNX5 FAM107B S100PBP TJP2 LILRA2 COA7 CCDC146 EHF NAA16 ZYG11B ARHGAP11B ENPP5 MMS22L DFFB VPS4B TNKS LGI4 DDB2 VPS35L AARSD1 DMTF1 ZNF84 PDE9A GSTK1 R3HDM2 SLIRP PHLDA1 ZNF718 TNRC18 FAM149A SYNRG CHMP4A MMP17 NCR3LG1 ZNF266 TTBK2 MRPL35 PTK6 BCKDHB KDELR2 HMCN2 RFWD3 CBX7 ANAPC5 PCDHB9 PRPF18 C5AR1 TMEM267 BCL3 SH2D3A USP47 PPP1R13B IQCB1 SIRPA LMAN2 POFUT1 COQ6 CEP126 RUNDC1 MAP2K3 ZNF33A ZNF14 EIF2AK3 NCR1 HECTD1 SCAP MXD1 TIRAP TBC1D15 SLC26A2 HDLBP CKAP4 MED18 FBXO27 ITGA1 RAB7A THEM4 ARID1A ME2 BTBD6 PAAF1 HOXB8 HYKK ANXA11 LONP2 PPP3CA SRSF4 ZNF791 RAB11FIP4 ATF6 HERPUD1 KLHDC4 MPP4 GABPA DNAJA2 CHGB ACAP2 GPATCH2 ZFHX3 PHF13 ROBO2 PTGES3 MS4A10 DNAH3 NRAS GALNT11 EXOSC2 HDGFL3 HEMK1 TLR7 PCM1 ARL15 VSTM4 PTGR2 LMO7 DDR1 SRSF8 RASA4 FBXO48 ZFYVE16 NUP133 SLC25A25 DENND3 PKD2L1 RRBP1 HOXB9 PHF6 CCSER2 SELENOW TRPM6 EIF2S3 COG5 TACC1 FECH TMED4 CEP135 SLC25A3 NFYA HNMT LRCH3 HIP1 ITPRIPL1 SYAP1 SCAMP1 DNAJC3 PLAU DUOX2 AK9 GOLGA3 CD24 CD226 HOOK3 SYTL2 CNOT4 BIRC3 TAF1A FGD1 IL4R TAF1 MOSPD3 TM2D1 LRRC24 PPTC7 FKBP5 BCL2L15 ANO9 POLM ACOT9 WDR54 CPA6 RAB10 ZNF549 XAF1 RWDD2B DCP1A TMEM65 SETDB2 TEAD4 RIPPLY3 BST2 SLC25A33 TP53 ORAI1 YWHAB PNPO KIAA1614 SEMA4G SLC22A15 NCMAP TRIM56 CES2 KREMEN1 ARHGAP32 PRKG1 ASPSCR1 ZNF345 SSH1 ATP5F1D ARL11 MLLT10 PPFIA1 COL8A1 SMYD3 DAGLB DCP2 IAH1 LAT GNG4 TRA2B RBM7 HFE XRRA1 MARCKS B4GALT5 MPZL1 DCTN4 CYB5R3 LARP1 PLAA CNKSR3 L1TD1 GDF15 KMT2B CARD6 WHAMM GGT6 GSPT1 TOP1 ZNF583 NBPF10 CACNA1D CORO2A PLA2R1 ORAI2 SAMHD1 NDUFB1 NR6A1 GSE1 CRY1 CSRP1 TYRO3 TNK2 AP1S2 TMEM184A RDX TCF4 NDE1 PRKX BBS5 TBC1D5 UBE3D MAML2 GPR155 FNBP1 SPPL2B ANXA5 NID1 GOLGA6D PDAP1 HS2ST1 SAMD4B SDHC SLC25A18 CLDN3 WDR82 IFT80 FKBP10 ABRACL KMT5C SUPV3L1 ATP6V1C2 GGPS1 TSPAN10 ADAMTS6 SPINK5 SFI1 ETV6 MAP7D3 PRR3 ISCA2 FIGN NPIPB13 KPNB1 ACYP2 ENTPD1 CRTAP TBC1D32 GANAB FNTA NAA15 MIMS2 NCKAP1L APOL1 UGT3A1 NHSL1 FZD3 FN1 NUMB TMBIM6 DNAJC30 ALDH2 ADCY2 POLR2M FER1L5 ZNF774 MAP3K20 NCBP3 UBA7 PPP4R3B SYMPK WDR59 D2HGDH SF1 CBX5 STAT6 PPP1R2 CACNB2 DST MAN2B1 SLC35F6 HILPDA ZNF333 MSI2 MYO1D ZNF768 PTBP2 ZNF431 PDZRN4 SYF2 KCNMA1 TSR1 TIMM50 SNRPB CUEDC2 CLIP1 ITIH5 CDON ATP9B CCDC28B GRHL1 TNFRSF11A SMIM14 PDZD8 PUM2 VIL1 LDLR YARS1 CAPZA1 EIF3B FOXO3 ROCK1 SH3RF2 PLA2G10 CCND3 RUNX2 C14orf132 RPS10-NUDT3 POLR2A FITM2 ECHDC2 MRI1 PHACTR2 COL12A1 MAPKAPK5 ATF6B PAN3 PANK1 CSRP3 CDH5 PRPF38A HRK HUWE1 VKORC1L1 CACNA1A EHBP1 C9orf78 ITGA2 EGFR MYH11 MRPS23 UBXN2B CTBP2 CFAP221 CDC5L SLC35A3 SERPINE2 RPS3 TOP6BL PPP1R13L ATXN7L1 PABPC1 NEMF PPDPF RAET1E C21orf91 PPP2R1B YIPF6 NONO TRIM2 FSD2 CDC42BPA ATF7IP CD22 RBMS3 PDE1B UNK NAV2 PDLIM5 TCTN1 PDCD11 L3HYPDH RUFY2 HNRNPC KCNIP4 EVI5 COMMD10 SLC35E1 LIFR TTPAL RBFOX2 MAVS RUNX1 CTNNA2 NKD1 METTL22 HLA-F HNRNPA3 KIAA2013 METTL24 COQ7 FAM53C PWWP2A SLC39A5 SKAP2 TSLIG1 SPTAN1 ACAT1 ZNF518A PRKAB1 IPO8 AP1S3 RPLP2 GFOD2 TSN TCF7L1 SMTN TTC39B TPD52L1 PRR5-ARHGAP8 IGFBP3 ACYP1 PTPN4 AGK AGXT ZFP90 RNF213 ZNF514 ZNFX1 GFPT1 KCNK5 WDR73 NUP58 FBXL12 STAM2 BIRC5 SRSF11 SVEP1 C1R SNRPD3 RAB27A LIPG C3orf52 LY75 PIGX TPD52 SETD4 ABCD1 BRD10 PPARG PRPSAP1 MLLT6 NLRP12 MPV17L FOXP2 DYM ZNF254 YBX1 IFFO2 OXNAD1 CHSY3 DET1 MXI1 PCED1B NDUFA9 DDX5 RPL4 CCL5 ANKRD11 MAS1 PRKN RASSF3 HECW2 RPS6KA6 ZSCAN25 NAV1 SMIM7 TIPE1 UNKL UBC DNAAF10 PSMG3 SUSD1 NT5C3A GK RGPD1 LRP6 BCL2L2-PABPN1 ZNF682 CPT1A LIMK2 HNRNPM DUSP22 SDAD1 CEP78 CEMIP MORN3 SERINC1 YPEL5 RAB22A COL4A1 DIABLO ZNF688 HOOK2 ENTPD4 FOCAD ITLN1 CTSB YWHAZ CHURC1 SHPK PPP1R3B ZFX ZBTB4 IER2 PUM1 ZNF506 CDKL1 ZNG1E PEAK1 CALR LRBA ZNF841 EXT1 TCEA3 ZNF853 SNTB2 C15orf40 CD46 SLC2A3 ZMYM5 ILF3 NDUFA3 CABP4 NPIPA1 ANKAR SMURF1 ID1 TNFAIP2 P2RX7 TRIM41 HOPX SLC43A3 KIAA1586 BRI3 B3GNT3 SUPT6H ATMIN CALD1 NRXN2 RALGAPB CEP43 CCDC198 DGKE KCNMB1 ZBED4 ASS1 FAM227A CCNB1IP1 ARHGAP6 AFF1 FAM117B SHROOM1 PTPN12 AP2A1 ELF3 RAB4B E2F5 RIC3 APOL2 COQ10B KBTBD6 PANK3 SCO1 CEPT1 CEP76 SEC31A RHOBTB2 FUBP1 IDS GALNT4 ZNF277 CASK EEF2 BLOC1S6 BCDIN3D MSH5 ZNF561 EEF2K MGST3 NUDT4 DGCR6L ANKRD40 OGA DOCK6 ZFP14 STOML1 AOPEP MAP2K5 NEBL STK17A BOLL UGGT1 POM121 ELP4 PNRC1 TMEM106B AGO3 ARPIN-AP3S2 SEMA3C KMT2E FBXO34 FOXRED1 ZMAT3 ODAD3 SRSF10 ATP6V1H CAPN8 MAPK3 ELAVL1 ESCO2 BTN3A2 ZC3H10 ZDHHC15 CYB5R4 MON2 AGAP1 FGF13 CATSPER2 ZC3H12D CD2AP MECOM PLEKHH3 DTX3L CDCA3 ZNF552 CYB561A3 MYH9 STIP1 PACSIN2 CIAO3 CARF CHST5 DENND1A PPP1R12B MRPS5 SPATS2 GAREM1 VDAC3 ZCCHC14 RRP7A STPG1 MMP24OS KIF6 CTSA PRIMA1 PKP2 ETS2 ERP29 SLC50A1 PUM3 FTO XIAP CCNI RGPD8 ZNF397 HS3ST1 KLHL23 LRRC37A2 C1S CFTR AKAP17A ZNF721 RAPGEF6 FAM177A1 CNTN2 MAST4 HTD2 SLC18B1 SSBP3 GOLGA6A CAMKMT EIF4A3 PDE11A HP1BP3 NELFCD PRAG1 FGFR1 KCNB1 ABHD12B UEVLD SHE SCAF11 HSD17B4 CARHSP1 GPALPP1 ESYT2 OLFML2A PPP1R15B MCAM CRIM1 CFAP92 LDLRAD4 NABP1 ZNF703 PCDHGA8 RANBP9 PIK3R3 ERBB3 CIBAR1 FMR1 ANKRD29 LEO1 DNAAF5 GCLM IL2RA NME2 PDZRN3 ARHGAP26 PLK1 IGFBP4 CYP46A1 PRXL2A RNASEH1 ALG10B SLC43A2 FGL2 STX11 NRP2 UBR5 SEC11A EREG PHACTR4 KCMF1 RGPD2 ATL3 LYPLA1 PTPRG SCARB1 DERL1 FBXL20 ZC3H14 DDX46 ABCA5 ZBTB43 MTSS1 PTAFR A1CF GLUL ZNF106 SF3B3 BRD4 TMEM127 PLCB4 IRS1 RSAD2 EIF2AK4 POLH HIVEP2 HPCAL1 ZNF644 BAZ1A FOXJ3 GINS4 NRG4 ANKRD44 TNS1 WASF3 PECAM1 DIS3 CD34 ANKRD13D ST3GAL2 DPP6 USP42 DNAJC21 AKIRIN1 SPAG9 DDX51 TES TEP1 LAMA4 TLK2 PSMC4 PCSK7 NDUFS1 ZNF605 TBCK GNAI2 CYP20A1 XPNPEP3 CEP250 STT3B POLR1D MAN2C1 LONRF3 AHR DSG2 TRMT2B CUX1 ABHD1 TJP3 C1orf116 IQCN TMEM165 ZNF785 ICA1L ZNF814 USP49 SBNO1 WDR33 TTLL3 PARP14 CD55 ZFP36L1 OAS1 RIN1 TYW5 PGCKA1 CPM PLEKHS1 NOP58 RTL8C SYNPO2L ATP6V1E1 NDUFAF7 PPP6R3 INTS7 PPM1B TLR3 MFSD8 KIF13A RFFL MCRIP2 PKD1 GLTP FAM219A WWOX MYH10 DCTN5 SLC26A8 RCSD1 KIF21B UAP1L1 REV3L

Column: 12885_2020_6717_MOESM1_ESM.xlsx-Table_S10-Unnamed_7
Genes (39): ZMYM6 OTUB1 PSMA4 ECE1 HPGD ZNF513 ANKRD36 EPS8 WIZ COX8A NET1 DSC2 GRB2 NUMA1 CDC42BPB AEBP1 TBC1D2 B3GNT3 SPSB1 ATP2B1 MYH11 DSC3 INF2 H2AZ2 SUGP2 MOB1B SREK1 WIPI2 ARPC1B CYP3A5 CDX2 CD59 JCHAIN KDM1B DPP6 LRP1 CALM1 HMGN1 RPL13

Column: 12885_2020_6717_MOESM1_ESM.xlsx-Table_S11-Unnamed_2
Genes (222): TNKS TPD52 ABCA10 PDCD11 KDM1B DNAJC3 COTL1 LDHA ACTN1 MBNL2 HOXB9 CTSA SPPL3 TMEM127 ALG10B C6orf62 MC2R SCP2 NPIPB11 ACIN1 RERE ATP5PD TJP3 SCAP CCNT2 SOCS7 STX7 RNF213 OGA IFI6 TTPAL FN1 RALY ANKFY1 HFE CIBAR1 CLINT1 ALG10 DSG2 SOS2 C14orf132 TMBIM6 ZNF337 SHISA9 USP8 STARD8 EIF4E FUBP1 ACBD4 NSUN7 SPPL2A UBC MGAT5 CYBC1 SELENOW PRKRIP1 KLHL36 CFTR COL4A2 ATP2A3 CDON RCSD1 SEMA6D ANKRD40 HLA-F EZR MCTS1 B3GNT2 ZDHHC5 GTF2H2 PAPOLA SLC25A36 APOL2 PDZD11 CEP78 GTF2H2C CNPPD1 GSPT1 PLEKHG1 YBX1 GTPBP8 HOXB8 SORBS1 DHX38 BRD10 ARHGAP32 UBR5 SPTBN1 GOLM2 GOLIM4 MTSS1 DHDDS EVI5 TOP1 UAP1L1 BCL7B PHF12 IREB2 MAPKAPK5 SH3D19 DGLUCY FNBP1 ANKRD11 NCOR2 HMGN2 PIGA YPEL5 GID4 PEAK1 NUP58 SEMA3E MAP4K4 DDX5 TRIM2 IL6ST PPP2R2C NPIPB4 ENTPD1 PRIMA1 NPIPB5 HECTD1 FUS APPBP2 EPB41L2 MAN2B1 FNTA NRXN2 KPNB1 BCL9L ZNF277 NCKAP1 PDE1B NPIPB12 LAMA4 ZEB2 PRPF38A TRAF3IP3 SLC52A3 TRIM8 CHD8 FAM110D CDH5 SYMPK RTKN2 RNH1 GPX3 METTL14 RSRP1 TEAD4 ABRACL TNS1 PIK3R5 FHL2 SMARCA5 DPP4 CD24 EHF GLG1 ZNF718 MYLK NDE1 AKT1S1 EIF2AK3 CYB5R3 PGCKA1 SMURF1 NUBP2 RASGRP3 CEPT1 TBCCD1 MRPS23 MTCH2 MECOM PLEKHM1 NFYA PHACTR2 ZC3H13 RBM25 IRAK3 STIP1 KIF20B LMNA ALPK1 HCLS1 ARSL IFT80 TCAF1 KAT6A NPIPB3 ARHGAP11B UBA1 ASPH OXR1 QKI STK17A SSBP3 SERINC3 NEMF IGFBP4 ACTG1 ABCA5 PUM3 DYM NFIA MYEF2 EIF4G3 CSRNP3 PRKAB1 RBM47 KIF21B GSE1 RHBDD1 IL1R1 SCAF11 MARCHF6 LANCL3 UGGT1 TBL1XR1 NSFL1C ZBTB7A CHURC1 AFG2A
